Paper: PMC9579318 (part 1 of 2)
Source: Rummagene, which extracts columns of genes from supplementary tables. Genes are given as human symbols even where the study used another organism, and not in the table's order.

Column: Table_6.xlsx-Sheet1-Metagene
Caption: (ssGSEA) approach was then used to calculate the particular immune cells in the TME. **Supplementary Table S6**  Gene list of immune cells used by ssGSEA algorithm  Click here for additional data file
Genes (767): PHRF1, NTRK1, LTK, EVI5, LAMP3, PDPN, VNN1, PGGHG, CD38, CXCR4, F12, ABCD1, GPRC5C, IRF1, PDCD1, LSP1, COX7A2L, MYC, KIR2DS5, CNR2, MMP15, TREM1, ADAMTS12, ACAP1, CARD8, FURIN, SKAP1, IL26, GASK1B, IGF1, FCGR1A, DYNLL1, PSAT1, MGAM, PTRH2, CPM, METTL21A, HELLS, GZMA, ARHGAP15, BTN3A2, NME8, USP9Y, HLA-E, STAT5A, GLUD1, ENG, ITGB1, PTGS1, ADGRE3, CCL3L1, C5AR2, CCR2, C2CD4A, CD83, AICDA, B3GALT2, SORL1, RALB, CEACAM3, PKD2L2, TRAF1, PLA2G4A, DAZAP2, MMP25, GPR65, KIF11, ALOX15, PTGDR2, CD7, FABP1, BLK, PDGFRL, EXOSC9, SETD7, CTBS, P2RY14, LAIR2, EZH2, CCL20, FCRL2, CRTC2, ADAM12, OFD1, TMPRSS3, KLF5, SRA1, SIGLEC9, CRTAM, CD3G, IGFBP5, ANKRD22, SH2D6, PSAP, PDCD6, CLIC3, F13A1, SLAMF9, CDC7, ITIH2, CD68, FCRL4, ASGR1, IARS1, RRP12, SELL, SLA, GPR137B, MS4A1, RETNLB, BBS12, IL17C, AMPD2, FCRL3, BZW2, ENPP1, ITK, CLEC17A, DNAJC12, FN1, XPO6, DLC1, FGF2, CCR7, ABCA1, RYR1, MRC1, CRYBB1, CTPS1, ITGA9, SIRPG, TRAF3IP2, NCF1, KIR3DL2, DBNL, HEY1, SLC7A7, KLRF1, GBP3, DLL4, RUBCN, STEAP4, C3AR1, RTKN2, SIGLEC10, ISM2, EMP3, CLCN5, CYP27A1, RGS16, UPP1, FCER1G, CSF1R, CD160, CREB5, FCER1A, HSPA4, NCR1, TRIB2, HIGD1A, NUF2, CCL23, FOSB, SIK1, CDK5, GZMH, CDC5L, CLEC5A, KIR2DS4, DDX55, CFHR3, WNT5B, CCT6B, FCRL1, ARL1, APOL3, SPCS3, CNR1, MINPP1, ATP5F1A, DAXX, CMKLR1, HAPLN3, ICAM3, SPP1, ILDR1, FPR1, EXOC6, FCN1, CD300E, AHNAK, TRADD, IFI16, FSTL1, CD69, HAVCR1, KLHL21, DDX17, RPS24, TAGAP, LCORL, FOSL1, CREB3L4, IL17RC, CD52, GREM2, PLAU, GDE1, HS2ST1, STAB1, RPS7, MC5R, BRIP1, IL18BP, EIF1, FZD2, SIGLEC8, CYP27B1, SAV1, ABTB1, BST1, HDAC9, GNAI1, SERTAD2, KIR2DS1, ENTPD5, HS3ST1, CYTH1, PDIA4, CDH2, RAE1, ACTN4, ZCCHC2, TLR9, ITGB4, MPL, CYBB, HDGFL2, RNASE2, ITGAL, CDK5R1, ANXA5, MAPK7, LST1, EXO1, IL3RA, CD72, TPK1, MICB, COL23A1, CD3E, PILRA, ST3GAL6, PLEK, AMT, NKG7, NDUFB9, DAPK2, SEC14L1, LTC4S, SFXN3, UBA52, TIPIN, BST2, PRDX1, NFKBIA, TREM2, SELP, KANK2, FUT5, GLS2, RNASE3, RNF128, GZMK, SLC6A4, EGR3, HLA-DPB1, HLA-DQA1, IFT80, LAMP2, KIR2DL2, NR4A3, TEX264, CPA3, GABARAP, BASP1, MLST8, MYL6B, KRT23, PORCN, GUSB, ATM, CFLAR, FKBP4, NEFL, RNF141, ALDH3A2, C2CD4B, DAB2, CD151, KNTC1, MARCKSL1, CD4, LAMC1, CHRM3, KIR3DL1, EIF4A1, SELE, YBX2, ADAM28, CD19, PTGS2, LIPA, MMD, MAN1B1, CTSZ, CSF2RA, MICA, RRAGD, F11R, GLIPR1, ADGRE1, CDC25C, IL17F, CAVIN2, RHOA, NFATC2IP, CD300LF, VIM, PKM, ATIC, BMI1, SLC15A3, S100A12, AHCYL2, HTR2B, DAPP1, HIVEP2, SLC18A2, ASGR2, CCDC88A, PARVG, SLC35B3, CD2, DUSP6, LIME1, FTL, CLEC4A, CD180, CASQ1, CD6, CALD1, CD37, IL17RE, NCR2, DPP4, KIR2DL3, ITGB2, RNF125, DACH1, ACP5, HRH1, CD109, AHSA1, RPS9, TSLP, CDHR1, AXL, CCL5, TIGIT, ASB2, CD70, CD53, FADD, CD63, SCG2, REPS1, GNG7, CCL21, SIGLEC14, CSF3R, MAK, CD59, FUT4, CASP3, MMP12, DYRK2, IL10RB, MICAL3, ZAP70, TREML1, EIF3M, EMP1, GM2A, TMED2, SDCBP, TFEC, PNPLA6, KIRREL3, FBXO30, DCAF12, CETN3, LRRC32, CHST12, KRT86, TRAT1, CD300LB, SIGLEC1, GNLY, LGALS1, FOXP3, TNIP2, ATP6V1B2, CTSS, FPR2, LILRB5, L1CAM, GSS, PTGER2, CD96, ICAM2, ATP5MG, ALDH1A2, ATP6V1A, CD27, GPR18, CD101, FABP5, CTSD, ABAT, SIT1, AHCYL1, CD84, IFITM2, APOBEC3A, SLC25A37, NOL11, HLA-DQA2, UQCRB, HOXA1, TMBIM6, METRNL, ALDH9A1, TYRO3, IL23A, CD302, MPZL1, FASLG, LONRF3, TBX21, VNN2, CFL1, GPR183, CCL3L3, CMA1, ST8SIA4, ZEB2, P2RX5, CLEC4C, B3GAT1, ATP5F1B, FCRL5, STAT5B, CCR9, GMPR, IL1RN, CLEC7A, HVCN1, AKT3, CCNA2, TNFRSF11A, S100A8, CEACAM8, CCR5, MFAP3L, IL34, TXNIP, IL12A, DGKH, FCGR3A, FRMD4A, NAA16, C1orf162, SNURF, INKA2, GRB2, IDH3A, OSBPL1A, C1orf54, STAC, FGF18, CYRIA, HDC, GPR27, KIR2DS2, GFPT2, IGF2, NCAM1, SPIB, ATP10D, STX4, CREB1, FCGR2C, FZR1, NRP2, ADCY9, PQBP1, CD33, ARHGAP25, ESCO2, FCGR2A, SIGLEC5, S100A4, COL4A4, TREML4, FUCA1, CAMTA1, PDCD1LG2, TOGARAM2, KLRC1, CSE1L, FLT3LG, CD47, PROK2, MARCO, B3GALNT1, IL17A, LCK, CD209, NRP1, P2RY10, RCSD1, CCNA1, CDH3, TNFRSF17, ITGA4, FCGR3B, TOX4, CXCR1, CD36, GPSM3, NCOA4, ADAMTS3, MBP, CENPF, CCL26, GATM, AIM2, TAL1, SMAD4, HLA-DMB, GSTA4, ITGA2B, BACH2, KLHL7, IGSF6, BCL2, MNDA, FGF7, CD207, PDE6C, ALCAM, RAET1E, ITGAM, C1QC, GATA2, CD14, LILRA5, CXCR6, AQP9, ABCB1, CSRP2, SIGLEC6, BCL2L1, IL21R, COL4A1, CLTB, CCL14, RETREG1, AKR7A3, CD86, GIPR, LGMN, RBMS3, HSD11B1, GATA3, MS4A6A, CSF2, DAPK1, MDH1, ARHGAP10, DOCK9, IL5RA, CD55, KLRG1, RAB1A, DOC2B, CLIC2, RDX, CHST15, ACTR3, RAB27B, CD3D, ABHD3, LRP1, BCL11B, CYLD, UBD, IVNS1ABP, STAP1, PNOC, CDA, HNMT, WIPF1, LDB3, RPL37A, GPX1, HSPB6, HLA-DPA1, TIMM13, ACADM, CCNB1, PTGES2, IKZF1, DHFR, VCAM1, CD200, FCAR, CLEC10A, ELMO2, DUSP2, AIF1, CSTA, TNFSF14, FFAR2, CBX6, BTNL8, ELMOD3, DARS1, UPK3A, IL17RA, SIRPA, FCRLA, IRAG2, IL2RB, TACSTD2, C1QB, HK3, GPT2, DAB1, FCGR2B, ULBP1, HAL, ZCRB1, MAGED1, MOCOS, MSRB1, TNFRSF10C, PIK3IP1, CNPY3, CD8A, CNPY4, ETS1, THBD, CD40, PELO, UBASH3A, ANK1, NIBAN3, CEBPA, GPR25, NPL, SMCO4, GEMIN6, CAPZA1, FRAT2, NOTCH3, HLA-DOB, CR2, MS4A2, CSTB, C1GALT1C1, SYNM, CTSG, CD22, PRSS23, CASP5, CD1D, HUNK, GZMM, CXCL1, FCRL6, BTN2A2, TNFRSF6B, CRTC3, AKNA, RAB38, ERBB3, TCL1A, FST, RGS1, S100A9, CLEC1A, PDE4B, CFP, PHLDA1, NOS2, SOX5, CSF1, TNFRSF1A, AQP3, ADA2, CSNK2A2, BIRC5, RUNX2, ADAM8, SAMSN1, BCL6, COL5A3, CCL4, GAB3, TNFAIP2, CDKN3, CXCR2, CCL1, LRRC42, GRIN1, TLR8, DUSP14, CLEC9A, CD79B, PRC1, C5orf15, KIR2DL1, RARA, KDM4C, FERMT3, HSPA6, DPYD, DRC2, FYN, NUCB2, CCL13, PSMC4, SIGLEC7, BIRC3, THUMPD2, SH3KBP1, INPP5F, DEPDC5, ENC1, CCL18, OGT, DLEU7, CA2, CD48, CAPG, IL4R, KRT80, ACTG1, ADRM1, IL32, FES, XRCC6, PTGIR, LMNB1, SP100

Column: Table_3.xlsx-ASIGs-AAK1
Caption: as ASIGs because they are upregulated during cellular senescence; they are all listed in **Supplementary Table S3**  Aging/senescence-induced genes  Click here for additional data file
Genes (1099): PAK4, VEGFA, ID4, DYNC2I2, BSCL2, MAPK9, HNRNPA1, ATG4A, CHEK1, SPP1, BLCAP, GMPR, SST, ARHGAP1, MAP1LC3C, IKBKB, ISG15, ID2, TP53, ARRDC4, GNS, RBM10, HDAC1, H2BC10, ANAPC7, P4HA2, CTF1, CXCL2, HSP90AA1, SLC16A14, ACLY, TSPAN13, RBP2, NBN, LAPTM5, GSK3A, SMURF2, SRPX2, TNRC6C, PTTG1, BGLAP, SOCS2, H3C4, DUSP3, TMEM59, CNR1, PRMT6, NFE2L2, FKBP8, CCND3, TRA2B, HAUS4, H2AZ2, EEF1A1, CLIC4, DCLK1, NDUFA12, BMAL1, H3C14, FH, HTRA2, ANAPC16, CYP1B1, NPM1, LDAF1, H2BC12, PSEN1, GSK3B, IL24, POFUT2, CKB, ATG16L1, APP, HTATIP2, NOL3, NGF, SRSF4, ERRFI1, JCAD, MAST1, BCL2L12, NEK6, MLH1, ZNFX1, ABI3, TOP2B, C1QA, GPX4, APOL3, SERPINE1, THOC6, PTK2B, CRYZL1, SARAF, LAMP2, MIF, HAUS5, LRP2, THBS1, DNAJA3, CHEK2, CCNE1, KLC1, CREB1, PIK3CA, NME2, RPA1, WRN, ANXA3, PROP1, FAM234B, RAB31, IGF1, IGFBP4, PTK2, C18orf32, PYCR1, RB1, TBX2, RABGGTA, ITGB1BP2, TMSB4X, PPARG, MARCHF5, POLA1, SLC13A1, H2BC5, TWIST1, TERF2IP, RB1CC1, TGFB1, ITGB4, H3C2, HERC5, SPARC, FOXO1, PMVK, CHPF2, H2BC1, FBXO31, BAG3, FZR1, LGALS9, ROMO1, ACADVL, ETS2, PDK1, ATR, AGO3, MNT, TPR, EHF, EFEMP1, RTEL1, PTEN, RUNX1, KIR2DL4, MAGEA2B, RPS27A, SLC30A10, IRF3, COQ7, KIAA1671, VAT1, SUPT5H, CDC50A, BMPR1A, H3C6, DYNLT3, NEURL3, GCLC, BRCA2, EEFSEC, BCL2, CXCL8, MAD2L1, RFPL4A, EIF2S2, AKT3, TAP1, GMFG, IGFBP3, PHC1, UBE2D1, H3C13, NDN, LMNA, CDKN2D, PIAS4, EWSR1, G6PD, MDH1, SLC4A4, CD44, AR, NADK, DNAI3, SGK1, ULK1, CREBBP, NUDT1, JCHAIN, HBG1, HBP1, RAF1, HOXB7, INSR, LYZ, MXD1, TSPYL5, HSPD1, TNFRSF18, HSD17B2, BLK, PSTPIP2, GKN1, JMJD7, ALDH1A3, PSMD11, PLAU, ASF1A, PCGF2, EED, FN1, TMEM217, PRKCD, APEX1, TSPAN12, SAMD9L, RIGI, IPCEF1, IL33, CENPA, POLB, UCP1, H1-4, HDAC4, PCSK6, YPEL3, SYK, SNAI1, VASH1, MAGOHB, SOX2, TXN, RAD21, SLCO2B1, TPCN2, LRP10, HNRNPR, PDZD2, POLG, HSPA1A, UBA52, SPIDR, KMT2A, PPM1D, EPS8, KDM4A, VENTX, H3C11, HOXC4, STK32C, EPOR, AFF4, PRKDC, HSPA2, BUB1B, CCNE2, RNASEL, MMP3, BRCA1, RAD50, AGPAT2, TNFSF13B, IGFBP6, MAPK12, BRAP, CCDC174, XPA, H3C1, BAK1, NCSTN, RECQL4, GH1, H2AC18, PEBP1, HNRNPM, PPP1CA, MSRA, NCOR2, HEPACAM, HSPA5, TRAPPC12, SCMH1, PPARGC1A, TBX3, NTN4, PIK3R5, MATK, SH3GLB1, GRB2, IFIT2, MOV10, GSTA1, NT5C, ERCC5, GSTA4, ECRG4, SHC1, STK11, NEK4, CGAS, PTCHD4, ATG13, CREG1, BTG3, SMC5, PBRM1, UBE2C, MTOR, OPTN, HDAC3, SERPING1, CTNNAL1, RUNDC1, HBA1, H2AC6, ERF, USP1, H2AC7, GABARAPL2, ZNF674, UBE2S, PON1, NOG, DHPS, ASPH, COL17A1, IL1B, SLC16A7, RNF2, CDK1, TES, MAPKAPK2, H2AZ1, COL1A1, TPRG1L, IL2RG, STK40, ZMPSTE24, PPP2R5B, RPS6KA6, IL7R, COL1A2, IFI16, RAB13, TRPM8, TOP2A, APOL1, SENP2, SOCS1, H2BC3, KCNJ12, ATG12, RAPGEF4, DPY30, CDHR4, NOX4, R3HCC1L, GRN, SRF, CSNK1A1, APOE, MMP14, ERCC3, HIF1A, H3C3, NRF1, TRAP1, PMCH, IGF2, USF2, PIK3CB, RPS6KA3, MAGEB6, EGF, CISD2, STX3, OVGP1, SUZ12, SOX5, H2BC26, ADPGK, BHLHE40, SLC25A45, MORC3, TFAP2A, RND3, PIK3CG, ATF2, DHX9, SLC16A3, ANP32B, SIN3B, HIVEP1, TFDP1, CSNK2A1, ESR1, RAI14, EZH2, H4C6, SOD2, TLR3, HPS5, PML, ATM, E2F3, MAGEA2, ELMOD1, PLAT, ZNF354A, VIM, MECP2, JUND, NRM, HBG2, CBX2, CLTB, LEP, KANTR, CCN2, TACC3, ZNF490, BRAF, GTF2H2, RBL2, EHMT1, PROX1, RBL1, CHMP5, MT1F, RELA, BCL2L2, SQSTM1, IL2, PDHA1, SLC39A2, ATF3, H2AJ, VTN, H2AX, MAPK14, SLC39A3, CCDC85B, APOD, TOLLIP, H2BC11, SSTR3, CETP, CDKN2C, ATG3, TBP, PEX19, RPS6KA1, AKT1, OTX2, CPEB1, XAF1, ESM1, SENP1, HMGN2, CXCL14, NFE2L1, SREBF1, SPRTN, SPI1, GOT1, RRAS, STAT1, AURKA, DGAT1, RSL1D1, H2BC15, DERL1, TNF, H2AC14, GHR, ERBB2, GRK6, ZNF148, STAT5A, COX7A1, H3C7, SRSF1, GABARAPL1, ANAPC11, DDB2, SLC9A7, S100B, MYLK, PLCG2, CXCL1, RICTOR, RAC1, VWF, S100A11, SRSF7, PDIK1L, MAP3K6, PCNA, BLVRA, TNFSF15, H4C14, ITGAM, IRF1, H2BC7, ERCC1, ALDH3A2, SIRT6, HCST, C14orf93, SCOC, TMED10, H2BC14, H4C12, UBE4B, H2BC12L, MAP1LC3B, XRCC6, CDC25B, RNF111, GFY, ANAPC15, CDKN1C, MMP9, ID1, CDKN1A, DDIT3, ATG14, ENDOG, DDA1, H1-5, CDC27, MAP1LC3A, DHRS7, SFN, ZNF628, TAF13, AIFM1, H1-1, H3C8, RNF213, ANAPC4, RBBP4, PRKCH, IFI27, HSPA8, PNPT1, CDK4, ING2, H2AC20, NRG1, EFCAB14, HMGA2, DIO2, MAPK10, CEBPA, GABBR2, CACNA1A, HMGA1, ITPKB, BATF2, H4C2, EP400, INS, SRC, GBP2, E2F1, H2AC4, KSR2, AXL, ELN, CIP2A, MAP2K1, CDKN2B, C1QB, IFIT1, FGF23, IRF5, ADIPOR2, GHRH, TRIM28, UBTD1, P3H1, NDRG1, GPNMB, ING1, HSPA9, ZMIZ1, HRAS, CDC16, SMPD1, SMC6, MAPK8, TMCO6, MYC, DGKA, SDHC, ME2, NINJ1, FOXM1, MCRS1, YAP1, ERCC8, IGF1R, RHOB, MGST1, APOC3, CDK6, ZBTB12, PARP1, COL10A1, GPR155, KDM5B, PLOD1, AGTR1, CCNA1, UCP2, XRCC5, HSPB2, PDCD4, NCOR1, MAP2K2, ANAPC5, SIX1, TAC3, HLA-G, BIRC3, TNFAIP3, TP73, VCP, CDK2AP1, TXNIP, PHC2, PRPF19, PSMD14, BACE1, SPOP, CRYAB, TCF3, EPHA3, H3C12, FILIP1L, UQCRC1, DGCR8, UBN1, CCL3, TNIK, UCP3, IRS1, CATSPERG, PPARA, NFKB1, CBX8, CAV1, SORBS2, SMAD3, PRKCA, TAF1, MLKL, H2BC8, HTT, ADCY5, POT1, NFKB2, GATA4, ANAPC2, ERCC6, AGO1, TP53BP1, MAP4K4, SERPINB2, H3-3A, GAPDH, S100A6, TPP2, CLIP1, TOP3B, RBM14, HMGB2, NUAK1, SENP7, TMEM87B, ZKSCAN3, STAT3, H4C4, CDC42, RAD51, POLD1, IL7, TNRC6A, FOXD4L1, CDC23, MRPS24, CAT, SNCG, TNFSF13, H4C5, C7, PLXNA3, PIK3C3, CCDC34, DEK, BUB3, PIK3C2A, IRF7, RNF103, BLOC1S3, PDLIM1, MXD4, SIM2, C2orf42, PCK1, SLC13A3, RPS6KA2, TGFB1I1, ICAM1, PAPPA, OASL, GFAP, ZNHIT1, GSS, H4C1, MCL1, NDUFC1, TNRC6B, YBX1, UCHL1, OPA1, MSN, PRDX1, PTPN1, LIMA1, CBX4, RAE1, B2M, MAP3K7, GPN3, CLOCK, HJURP, GUK1, CCND1, NSMCE2, FEN1, H2AB1, TERT, FASTK, GPX1, SIRT7, CDC26, FCGR2A, WNT2, CCDC59, H3-3B, AOPEP, CD82, SIK1, ULK3, SFPQ, ARL6IP4, SOD1, IL6, MAP3K5, THAP7, TFAP4, LATS1, SMG1, ZDHHC12, MT-CO1, CLU, IFNG, PPM1B, CLDN1, GBE1, NKIRAS1, LGALS3, PIN1, UGT2B15, FBXO5, BECN1, TERF2, FAS, C1QC, SMARCA4, S100A4, PDCD10, NANOG, KCNA3, POU5F1, H3C10, LIMS1, HSPA1B, EP300, TINF2, BTN1A1, TOP1, IGSF3, TYK2, CCN1, CALR, KDM6B, PTPN11, PAWR, LEPR, APTX, WNT16, HDAC2, MAP2K4, H4C9, SLC23A3, NUP62, ZBTB7A, PDGFRA, H1-3, TP63, PTGES3, TERF1, RASA3, SNRPA, UBE2I, ATOSB, TECR, ITPK1, ADAMTS5, ABCA8, PEX5, H4C8, MPEG1, IL6ST, DUSP16, HIC1, UBE2E1, PIM1, TNFAIP2, MAPK3, CDK2, GNG11, NOTCH3, MMP1, HMGB1, DUSP6, SOS1, FLT1, ZNF564, IGFBP5, MRE11, ERCC2, ACD, ALG6, MAPT, ARPC1B, JUN, CDKN2A, MINK1, EGFR, TNFRSF10C, ERCC4, SOD3, LAMP1, CD163L1, LIMK1, MAX, CBX7, RAD52, MAP3K3, APLP1, TAF6, MAP2K3, PCMT1, TFDP2, H2BC4, MAPK11, GSN, MOB3A, SIRT3, ABL1, AKR1B1, MT1E, EMD, H2BC9, FGF21, DLX2, MAP2K7, H1-0, PMAIP1, DBN1, NPC2, AGO4, ISG20, GHRHR, ZFYVE1, FGFR1, CDK18, ATG7, ALOX15B, PIK3R1, FXR1, SLC39A1, ATG5, PLA2G4C, KL, ADCK5, NEK1, AKT1S1, BMI1, PATZ1, RBBP7, PKM, BLM, MDM2, SRSF2, H2BC21, ZNF2, IL3, PCIF1, MLST8, ATG10, ZFP36, CCNA2, JAK2, MYD88, SIN3A, SLC39A4, LMNB1, TRPV1, SIRT1, HK3, IFNB1, AGT, GDF11, H4C3, HELLS, MDM4, LCAT, RAB5B, PLK3, WT1, STK38L, SUMO1, RUVBL2, EEF2, E2F2, MAPKAPK3, PDGFB, A2M, SMCO3, H2AC8, MVK, IVNS1ABP, B4GALT7, RBX1, RGL2, AMBRA1, H2BC17, CDKN2AIP, CZIB, CDKN1B, CTSS, CTNNB1, CCND2, GBX2, STAT5B, SELENOH, PAM, GLB1, UFM1, SRPX, CEBPB, ATF7IP, H1-2, TRIM35, MAGOH, TRNAU1AP, H3C15, SMARCB1, PSMB5, ITSN2, GABARAP, SUN1, RPL7A, MME, EHMT2, DHCR24, IL1A, SP1, MED1, PDP2, IL6R, MAP4K1, ATP5PO, UBB, MAP2K6, HSF1, C3, H3-4, UBC, IGFBP7, RSPO3, CABIN1, H4C15, EIF5A2, COL3A1, WNT1, BCL6, ZNF277, HESX1, SNCA, WFDC1, H4C13, PEA15, MAMDC4, HIRA, BDNF, HBS1L, MAPKAPK5, MAPK7, ANXA5, RASSF3, BAX, INHBA, ANAPC10, F3, NFKBIA, IGFBP1, LITAF, NTAQ1, KAT5, STUB1, RING1, THAP6, ANAPC1, SLC10A3, GCA, DNAI4, SMAD4, CDK7, EGR1, KRAS, WWP1, BMP2, FOXO4, PDPK1, ZMAT3, CAVIN1, CTC1, RGN, YWHAZ, MAPK1, ARG2, PDGFRB, DLL3, FOS, CBX6, VAMP8, PLK2, CITED2, ME1, H2AC19, C4A, CSNK1E, ETS1, PRELP, NGFR, IRS2, FCGR2B, NR2E1, SPIN1, MXI1, NR3C1, BRD7, PTGS2, H2BC13, POU1F1, EEF1E1, FOXO3, H4C11, PHC3, H2BC6, GSR, KAT6A, LEO1, IL32, GSTP1, IGFBP2, RET, GCLM, UVRAG, PLA2R1

Column: Table_3.xlsx-All_gene_lists-Cell_age
Caption: as ASIGs because they are upregulated during cellular senescence; they are all listed in **Supplementary Table S3**  Aging/senescence-induced genes  Click here for additional data file
Genes (276): CDKN1B, MAP4K1, DLX2, DHCR24, CPEB1, BCL6, MAD2L1, PIM1, NUAK1, BAG3, KL, GNG11, AXL, GRK6, DDB2, PSMD14, ETS2, CIP2A, GLB1, KCNJ12, PPM1B, FBXO31, SP1, PEBP1, MAP3K6, MAP2K3, SOX5, WWP1, MAP2K6, TGFB1I1, CAVIN1, PBRM1, ABI3, HSPA5, MXD4, TLR3, TERF2, NEK4, ERRFI1, SENP7, CCN1, ING1, STAT5B, PLA2R1, SENP1, SMARCB1, CBX7, DUSP3, MCRS1, PDPK1, BTG3, PAK4, LEO1, IGFBP1, SNAI1, NINJ1, CDK6, MVK, PDCD10, GKN1, OTX2, PCGF2, MDH1, CDKN1A, MOB3A, ATM, CXCL8, MAP2K7, SMURF2, MAGEA2, WNT16, STK32C, SRC, CDKN2A, PIK3C2A, VEGFA, PMVK, SOD1, ITSN2, CDKN2B, RUNX1, FASTK, MYLK, BHLHE40, MAPKAPK5, G6PD, ENDOG, CDK4, AURKA, CHEK1, PPM1D, CDK2AP1, ZMAT3, PNPT1, PTTG1, NANOG, SELENOH, NDRG1, HDAC1, LATS1, BMI1, NOX4, EPHA3, SREBF1, TYK2, PROX1, IGFBP6, IGFBP3, IRF7, ALOX15B, ASF1A, CBX8, POT1, BLK, AGT, MAP3K7, WRN, SLC13A3, RUVBL2, STK40, RAF1, CAV1, MMP9, RNASEL, ID1, CDKN1C, ASPH, E2F1, NADK, SOCS1, EHF, ID4, PIAS4, POU5F1, SOX2, SYK, ETS1, KDM5B, KSR2, WT1, SMARCA4, FOXO3, RBX1, RBP2, CENPA, TRIM28, SUPT5H, CDK18, TACC3, WNT2, SIRT6, RB1, IRF5, LIMA1, PSMB5, SORBS2, CSNK1A1, CKB, SIRT1, TRPM8, DPY30, IRF3, PRMT6, DEK, CCND1, AAK1, TBX2, HEPACAM, BRAF, USP1, CDK1, PDIK1L, YPEL3, PIK3R5, FOS, ITPK1, TERT, MCL1, MORC3, SERPINE1, ING2, FOXM1, HK3, RPS6KA6, MAP2K1, SLC16A7, ZNF148, MATK, NR2E1, TMSB4X, TP53, ARPC1B, TOP1, BRCA1, PRKCD, PEX19, MAGOHB, CSNK2A1, PRKCH, PRPF19, LGALS3, MAST1, YAP1, TFDP1, DUSP16, SRSF1, SPIN1, ADCK5, SIK1, PDZD2, TPR, IL1A, FXR1, TXN, ITPKB, TNFSF15, NFE2L2, SPOP, ZFP36, VENTX, HJURP, AKT1, ITGB4, P3H1, TFAP4, NEK6, PML, ATF7IP, EWSR1, BLVRA, PATZ1, GAPDH, UBTD1, AR, TXNIP, ACLY, HIVEP1, XAF1, SENP2, GATA4, DGCR8, TNFSF13, SFN, MAGOH, RSL1D1, TP63, KDM4A, AKR1B1, MYC, HRAS, NOTCH3, IFNG, CXCL1, MAP2K2, SMG1, HSPB2, SIN3B, PKM, CTNNAL1, MAPK12, IGFBP5, NEK1, MECP2, SIX1, DHX9, CEBPB, NTN4, BRD7, RAD21, MAPK14, LIMK1, HDAC4, SGK1, HMGB1, EZH2, CDKN2AIP

Column: Table_3.xlsx-All_gene_lists-Gen_Age
Caption: as ASIGs because they are upregulated during cellular senescence; they are all listed in **Supplementary Table S3**  Aging/senescence-induced genes  Click here for additional data file
Genes (306): EGR1, BRCA1, PDGFRB, FOXO1, NFE2L2, PYCR1, BDNF, IRS2, POU1F1, SUN1, CHEK2, S100B, MT1E, PLAU, SST, TFDP1, INS, NGF, ERCC4, GPX4, TP63, TOP2A, RET, ERCC5, MLH1, CAT, ERCC2, CDKN1A, POLA1, GPX1, PPARGC1A, GSK3B, UCP2, PTEN, ARHGAP1, GDF11, FOXO3, POLG, STK11, IGF1R, EIF5A2, LMNB1, APOE, ERCC8, IGFBP2, PON1, PLCG2, MAPK8, TGFB1, HTRA2, NFE2L1, EP300, NFKB2, CDKN2B, TP53BP1, HSPA1B, TPP2, CREBBP, SOD2, GCLM, FLT1, STAT3, LRP2, TNF, HDAC2, XRCC5, XPA, SIRT3, MSRA, PRKDC, HDAC1, DBN1, IRS1, HELLS, NFKB1, PAPPA, GHR, MAPK14, GHRH, RECQL4, TOP1, PTPN11, ADCY5, PARP1, BUB1B, BSCL2, BMI1, SOCS2, PRKCA, PTPN1, PDGFRA, GSTP1, UBB, CDK7, APOC3, WRN, IFNB1, EPOR, PIK3R1, CDK1, VCP, UBE2I, C1QA, MAPK9, TERF1, PSEN1, SPRTN, SLC13A1, FGFR1, DLL3, SIRT7, GH1, CDC42, DDIT3, SIN3A, EEF1A1, LEP, SP1, IL7, TBP, TP73, ABL1, MXI1, IL6, SNCG, ERCC1, GRN, STAT5B, HSPD1, MAPK3, GSS, NCOR2, BLM, PCMT1, IGF1, HOXC4, IGF2, EPS8, HESX1, TRAP1, PMCH, GTF2H2, RAD52, GRB2, GSR, HIF1A, EMD, GSTA4, SHC1, RAD51, FOS, HTT, HDAC3, PDGFB, TERT, JUN, ZMPSTE24, MAX, SSTR3, APEX1, E2F1, DGAT1, BAX, PML, BRCA2, RAE1, NGFR, TP53, JAK2, APTX, TAF1, NFKBIA, CCN2, HMGB1, CSNK1E, YWHAZ, UCHL1, CEBPB, HMGB2, PIK3CA, RELA, COQ7, ELN, ESR1, EFEMP1, ERCC3, SOD1, GHRHR, ERCC6, NOG, SQSTM1, NCOR1, INSR, GSK3A, TERF2, PPM1D, GCLC, CNR1, FOXM1, HBP1, NBN, XRCC6, FEN1, SIRT1, LEPR, CTF1, MDM2, ATF2, SUMO1, IKBKB, RGN, MTOR, LMNA, PTK2B, HSPA9, UCP1, RPA1, HOXB7, PPARA, PTK2, CDKN2A, NR3C1, MED1, AKT1, VEGFA, PRDX1, ATM, RICTOR, PIN1, KL, PROP1, ATR, SIRT6, CISD2, SERPINE1, MXD1, PPP1CA, TRPV1, FGF21, JUND, HSF1, FAS, HIC1, A2M, PTGS2, FOXO4, TFAP2A, POLD1, EEF2, CTNNB1, CLU, TCF3, ATP5PO, APP, MAP3K5, CACNA1A, PCNA, EEF1E1, CETP, BUB3, RB1, AR, EGF, STAT5A, ERBB2, TXN, BCL2, IL2, PRKCD, H2AX, STUB1, MAPT, HSPA8, PEX5, FGF23, AIFM1, AGPAT2, IL2RG, HRAS, CLOCK, SDHC, HSPA1A, NUDT1, EGFR, UCP3, IL7R, PDPK1, NRG1, CCNA2, IGFBP3, POLB, MYC, MIF, AGTR1, KCNA3, CEBPA, PIK3CB, TOP3B, TOP2B, HSP90AA1, BAK1, PCK1, CREB1, PPARG, BMAL1, MT-CO1
